Source: Rummagene, which extracts columns of genes from supplementary tables. Genes are given as human symbols even where the study used another organism, and not in the table's order.

Genes (5): KCNMA1, USP54, RAPH1, SLC43A2, PDE7B
Column: Table_1.DOCX-1-Parental_gene
Caption: China and the parent gene (Sangon, Shanghai, China) used for qPCR are listed in **Supplementary Table 1**  Click here for additional data file

Paper: PMC9537605
